Paper: PMC13577902 (part 2 of 4)
Source: Rummagene, which extracts columns of genes from supplementary tables. Genes are given as human symbols even where the study used another organism, and not in the table's order.

Column: 43587_2026_1207_MOESM4_ESM.xlsx-S15_Long-Read_RNA-Unnamed_8
Genes (2105): RPP25, VAMP3, DROSHA, QKI, TUBA1B, GNA12, NEFH, ENO2, RPL29, CDC26, RAD51D, SCYL1, PCM1, NPM1, VPS35, KATNAL1, PIP5K1C, BLOC1S1, CBR1, ATP5MC3, HLA-C, LNX1, WFDC3, COPS9, UBL4A, SERINC1, ZDHHC5, RHOB, NEUROD6, CLN8, AKT1, FHIT, PKIA, IDH3G, ITGB4, WWP2, ATP8A2, IRS1, PLEKHA1, ST7, SAC3D1, STXBP1, CIB1, SLC1A4, WDR33, DOK4, HEXD, YWHAZ, SLC25A11, AP3S1, TNFAIP1, PXK, SLC25A24, NDUFS6, SLC25A39, STAC2, LLPH, PPP3R1, WDR45B, KDM7A, HNRNPU, ZNF883, HNRNPA2B1, AXL, CKMT1B, PPP1R7, PFN1, TSSK1B, SEPTIN5, WDR3, CYB5D2, ADPRS, ASXL2, PCDH10, UBR3, QDPR, SYNGR3, ZNF337, DNM1L, ALDOA, EFR3B, FMC1-LUC7L2, NMB, OGFOD1, LTN1, FAHD2A, C1GALT1, KCNJ10, AP4S1, PRKCB, CBX3, THAP11, SLC30A9, PLD3, FBXL14, NCKAP1, METAP2, COX6A2, ATP2B1, HGS, KRIT1, LZTFL1, NACA, ATP5MG, CBFB, UQCRC2, SETD7, HOPX, ERCC1, MAPT, NADSYN1, SHISA4, CAPNS1, NADK, TRIM37, TMTC4, LSM12, ING2, HPS6, LMO4, EXT1, TRMT2A, NDUFS7, CDKL5, CLN5, HACD4, LARP1, C3, CLTC, PSMB10, ALAD, TBC1D12, MOB3C, TRIQK, GABBR1, ACSL3, NR2F1, RPL36, MAP2, SLCO2B1, SNAP25, TMEM126B, RLIM, KLHDC3, DYNC1LI2, TCAIM, ANKRD12, PTPN9, SHC1, EPDR1, NAP1L3, MBNL1, CEND1, SZT2, BCAN, MBD3, PTCD3, NCOR1, PEG3, RXYLT1, MTRFR, CCDC149, HMG20A, NENF, EPHB2, MTMR10, DCTN2, KMT2C, HIGD1A, GRTP1, DCXR, DPYSL5, GPR4, SEZ6L2, BAG2, AK4, MAPK12, RPRD1B, NINJ1, ZNF267, FCRLB, UGP2, ETFA, SGCB, TXLNG, RPLP1, ARL8B, DMXL1, ATP6V1H, ING3, ARMH4, FASTKD2, SSNA1, CELF3, CLIP3, XYLT2, SRI, UTP15, FAU, KLF4, SNX13, FXN, REEP2, MT1F, LBH, PSMG3, COMMD5, MXRA7, GNLY, CTR9, DYNLT5, ACTG1, RAB18, ALG14, MORF4L2, RBP1, SARS1, TBCK, COQ8A, TACC2, ZFP91, RNF213, NFE2L2, CRYZ, PAPOLA, MAP1S, KIF3B, URI1, TMEM158, GNAO1, CHMP1B, SPECC1L, NCSTN, ENOX1, LSM10, TRPM2, FOXK1, KAT2A, NCOA5, ARIH2, GPM6B, SFPQ, GPS1, RPRD1A, KDM2B, KXD1, BPNT2, CRYL1, ANAPC11, TRIM9, SGMS1, CSNK1A1L, PDE4DIP, RNF41, TMEM125, UBE2E2, TIMM50, COL9A2, SATB1, PTPRR, PDE1B, IQSEC3, SFSWAP, ECD, CLVS1, SLC49A4, C16orf86, TUBB2B, BCL3, CSRP1, SDF2, DLAT, NDUFB5, TPM3, U2SURP, CATSPERH, ANO4, WFS1, MLX, XRN2, CMC2, PXN, NIP7, GCLC, HDAC3, DCP2, DERL2, RAN, ADD2, JTB, POU3F3, FMNL3, FUS, SUPT3H, TCF4, RASGRF1, BAG1, TPD52L2, MTF2, TLCD5, CHMP6, ZCCHC7, BST2, JPT1, CTNND2, RCC1, LYRM7, COMMD1, ELL, ZNF483, ATP6V1E1, CADM2, ANK3, MZT2B, OGFRL1, DBN1, MRPS28, HHIP, BRD2, RAB10, UBE3A, NUDT3, RAPGEF4, ELOVL2, RTL8B, DCLRE1A, NFU1, RWDD4, CXCR4, SCO1, ANGPT2, CDV3, RHPN2, WSB2, GRB2, TJP1, CFB, VWA8, NDRG2, DGKE, EMC10, PMP2, NKAIN3, COX4I1, EIF3M, TM2D2, CDK2AP2, BORCS8-MEF2B, CTSB, LZTR1, HAUS6, SH3KBP1, SAFB2, ZNRF2, PDE1C, JADE2, FN1, EMSY, EHBP1, LMBR1, TFRC, NPC2, CFAP184, RTN4IP1, INSYN2B, CCT6A, HS2ST1, GPX1, SIRT2, ZBTB40, AMPD2, P4HTM, TMED3, KCND2, SLC31A1, ZDHHC6, NCR3LG1, CTNNA1, CST3, VEZF1, THNSL2, LYPD5, PRMT7, PFDN2, PATZ1, GNAI2, SPRING1, MRFAP1L1, TUBGCP2, STXBP5L, PEBP1, ENKD1, HSDL1, NDUFA3, C14orf93, NEUROD2, GRIA1, ACTN1, PLAAT1, GAPDH, UTP14A, PLCD3, ZNF521, LANCL1, PABPC4, HPS4, C22orf39, FARP1, UBE2J2, SERINC3, SNX19, SUPV3L1, ARF1, RILPL2, ZHX3, NBPF1, PFDN1, MYL6B, CCNG2, TOX4, ENKUR, TTC7B, ATOX1, CPSF3, PCDHGA3, OLFM1, ZNF623, SCARB2, NDRG1, LUZP1, RFC5, DBX2, ZNF132, SYTL4, GSTZ1, EIF2B5, PFDN5, PREB, TUBB, RGL1, INPP5E, TMEM94, RGS5, NSUN4, PSMD9, CKB, LYRM9, PPP2CA, DCTN3, SRRM4, FBLN5, R3HDM1, SIRPA, KIF13B, DGKB, MRPL33, STAU2, COXFA4, HNRNPD, GLG1, FAM181B, FAM171B, HDHD5, ATP1A2, PGM2L1, KCNB1, CCDC61, PSMD10, RPL7A, ZBTB4, HEPACAM, NUTF2, RIC8A, SYNGR1, TOMM70, RHOQ, IFFO1, SKIC8, DKK3, GIT2, OAF, CPSF1, APLP2, RBMX2, TMEM185B, MKNK2, SLC29A3, BDH1, LIN7B, ZNF487, LGALS3, PGAP3, NUCLEOLIN, TSC1, KRCC1, HBA2, STX17, IFITM1, TMF1, H1-4, ARL5A, FERRY3, CPSF6, KCNA5, FUT8, TMEM167B, FAM50A, C1QA, SSX2IP, MEF2D, BLCAP, MYO18A, PRKN, SLCO1A2, PLEKHO1, FKBP1C, SLAIN1, GSTM3, ACYP2, EIF5AL1, DPH1, TFG, SMIM10, ATRX, PRR13, CDK2AP1, AMER2, DNAJC18, SUSD1, CALML4, YPEL3, PCDHB14, RPS6KC1, BMPR2, NAP1L5, RASAL3, NTN4, SH3GLB1, MPV17, TUBB4B, ACP1, ARFGEF1, TMEM18, TYRO3, VAMP8, QPRT, ZC3H18, TNRC6B, DDX25, C1QC, ACADSB, CPNE8, TAOK3, ATP2B4, SLC44A3, COX7A2, RHOT1, SEMA7A, GSTO1, DTNA, SPACA9, INTS6, GPSM2, DIPK2B, TRIM36, DYNC1H1, RBM17, TMEM106B, TNS2, SERP1, TBCD, MDH1B, ADH1B, CD83, GNAL, ANKS1B, PLPPR1, PEX13, SLC9A1, ATP5F1B, RWDD1, CUL7, PPP1CC, ETV6, PCIF1, DGUOK, HSPBAP1, MRPL55, TSC22D1, GRSF1, PRDX2, CDC37, HNRNPUL2, GNG2, GALNT18, ANXA11, UCK1, ATP5MF, SLC1A3, PIGT, SV2B, TMEM50B, MRPS15, INO80D, DDT, WDR83, TERF2IP, CYB5B, UCKL1, EIF2S3B, HSD17B4, PKM, PDXP, VAT1L, PTPN18, POLR3C, MRPL32, LRSAM1, NECAB1, GKAP1, CYB5R3, SAV1, GJA1, MDH1, ARHGDIA, NDUFA12, TCF25, CHURC1, CUTC, IFTAP, DNAJC10, COX5B, CTSF, ACSL4, SRPRB, KTI12, AGPAT3, IFT74, MAP4K4, TNRC6C, WASF3, AKR1A1, GPX4, ILK, PSMA6, MAN1A2, SLF1, SGIP1, DCAF12, HOMEZ, RIMKLB, CCDC167, HABP4, LRRC8A, LSM8, RBFOX2, ETNK1, PDS5B, PPP1R1A, RALA, STX8, ZNF274, FOXD1, PPP6R3, TRIM27, SMC6, ARIH1, ACSL6, RPAP2, TCEA1, AP3M1, EID3, GLRX2, CFAP298, KIF1A, PDK3, MBP, ZNF75A, ACADVL, ABCF3, HDAC7, POLN, PGD, COX7B, CTNNB1, EPM2A, CCT2, BAMBI, SCN2A, RPL11, MTDH, OSBPL1A, PPP2R5C, PRKAA2, DLL1, UNC119, PCBP2, STAMBP, MRPL20, CIAO1, MTMR2, PCTP, NDUFB1, FBXW5, RPL28, ZNF672, SIRT1, RAP1B, TSTD1, CARD19, RAP1A, PCDH9, AKAP12, HAUS5, TRIR, CMC1, ABAT, MACROH2A1, SBF1, TSPAN5, RBM34, MRTFB, MGAT2, POLR3D, PDE7B, AP1S1, GLS, SMIM14, LANCL2, KHDRBS3, HBB, CUEDC2, SCNN1D, SLCO4A1, FABP3, ODAD3, SLC25A33, DNAJC24, PUSL1, TRA2B, SYNE1, PURA, CPNE4, CLPX, IFIT1, RHOA, DIXDC1, AP2A2, AQP4, PENK, MRPL30, TNKS, DPCD, HRH2, SLITRK1, ATG4C, RPTOR, FZD7, ZDHHC21, NSMF, SCAMP2, XPO6, GAPT, MAZ, CASTOR2, NDUFS4, OSBPL11, SOX11, DNM3, HSPA9, SC5D, SRP54, ATF2, TUSC2, TOP3A, ZFTRAF1, ATF7IP2, PYM1, LAMTOR1, ZEB1, HDIP1, C11orf58, PLA2G6, SLTM, ITPR1, COP1, MCFD2, CA11, RXRA, CDH19, ZNF584, CRYZL1, ATP5F1A, STARD10, NRCAM, ALDH5A1, JMJD7, HNRNPK, CAMK1, ACAT1, EIF2S1, PABPC1, MICOS13, CWC15, GABRB1, CNTN2, PTPRD, ADRB1, DRAP1, MRPL52, ZC3H8, MYNN, NUP93, MTO1, DNAJB14, TTC8, OXR1, LAPTM4B, LRRC73, OSTF1, MYLK, MACIR, RNF227, PHF21A, ZNF460, EIF4B, GRPEL2, RAP1GAP2, FLOT2, FADS3, ANKRD39, PSMC3, TRAPPC4, HOOK3, IER2, SPAG5, RAP1GAP, PNMA8A, SUCLA2, NCBP2AS2, KLHL7, AMBRA1, CYB5R4, IRS4, PRKCD, TRIM16, SSBP4, COX7C, KPNA3, PCDHGA6, RPL27, AREL1, AGTRAP, EPC2, RPS9, CAPN3, POC1A, SCAMP5, MAPK10, NAV1, UBAP2L, PPIL2, TOGARAM1, ARHGAP26, ERCC8, FZD1, TERF1, PCSK7, USP53, MKKS, METTL5, SULT4A1, NLGN3, AMIGO3, CTNNA2, KIDINS220, BHLHE22, UNC13A, NPM2, MYBPC1, GOSR1, PPP2R2B, MICU2, GABPA, TYW2, CUL5, CTTN, NCBP3, HINT1, HSP90AA1, TMA7, CPSF7, MAOA, CTPS2, ASCC3, ARHGAP5, CBX1, REEP5, LSAMP, MEST, PTPN11, TNRC6A, NSFL1C, PSMA5, RORB, ZNF770, EIF3F, C6orf47, CCND2, PLCB1, DMAP1, PANX1, NR3C1, ARPP21, MIER1, NFX1, ALDH6A1, ISG20, ARHGEF25, SRPRA, FNDC3B, NRN1, LPCAT4, STIMATE, NIPSNAP2, PRDX6, RAB3GAP1, DNTTIP2, PSMD7, HMGN2, TASP1, NDUFS3, ARB2A, PSMB6, EEF1A2, VKORC1L1, NHERF1, ISCU, SNW1, EPHA4, ARID4A, DERA, MANEA, AKAP10, METTL9, SOX12, BRPF1, EBLN2, APBB1, COMT, DLG2, TUBB4A, RNF138, AZIN2, ESS2, ZNF33A, SPNS1, SMIM7, TBCB, ELOC, NBDY, IP6K2, GAA, LNPK, PICK1, RANBP10, RNF130, ARFIP2, HNRNPA3, RING1, SMG9, TEX13D, GOLGB1, GRIPAP1, ACP6, DRG2, ECSIT, TM9SF3, PDE4B, TKFC, HDGFL3, ANP32A, SNN, SUSD4, KIF21A, SEC22B, TMEM203, MAP1B, ALDOC, ADCYAP1R1, PSMB4, PIP5K1A, ELP6, UCHL1, ZFAND5, ISY1, TBC1D5, MAP2K2, UBQLN1, KATNA1, EIF4H, UBA52, BLOC1S6, PLSCR4, RCOR3, GATM, SLC25A27, GGCT, HIPK2, HMGCLL1, ASAH1, STX16, RHBDL3, TBC1D24, SEPTIN11, GOLIM4, ATG9A, ATP5PB, SLC9A7, GPR85, SLC22A4, AGPAT4, RPS3A, NDUFA13, SPA17, CFL1, HSD17B10, STK4, HDAC5, SLC39A13, EPHB6, COG5, CEP126, NDUFB4, FMR1, C8orf44-SGK3, MT2A, TMSB4X, RCAN2, LYVE1, CASK, EZH1, GNPTAB, RBM41, ALDH2, MMS19, HDDC3, SSR4, CALM1, DAAM1, CDO1, NIPSNAP3B, ABHD8, CASC3, AMACR, AP4B1, IFI16, ZSWIM8, DNAJC12, PRKAR2B, ZNF638, STMN2, CAMK1D, WARS1, SACM1L, PDIA3, ESRRB, HERC4, KIAA2013, GPR61, SDHAF2, DNAJC5, NAA15, PCDHA6, ZNHIT2, KCNA6, TBC1D20, MCC, THEM4, MAPRE3, APOD, DCAF11, RELL2, SH3YL1, NEDD4L, MCRIP2, SEC63, MOAP1, EIF3K, ZFC3H1, NARF, ZFYVE21, LMNB1, RND1, VPS13D, RPS15A, TRAK1, ITPA, ECHS1, PSD2, MED7, SPG7, ERICH1, MCL1, PPIA, SLC7A11, THAP8, LONP2, GRK4, RNF4, ARF5, NME9, C5orf24, PPP2R3A, BBS7, IDI1, RPS6KB2, SIK2, CCDC88A, PRPF40B, MED17, KPNA1, SNX1, MT3, ZNF891, CYFIP2, ARL1, DCTN6, PLPP6, MTERF4, ZNF704, UBE2QL1, OXCT1, C11orf98, WDPCP, PHF8, APP, RSPH3, FABP7, EPB41, TSPYL4, FKBP2, PRMT2, TAOK1, SYN1, RETREG2, ANXA1, FAM204A, ADCY3, MAP2K5, ACTR1A, ISCA2, ENDOG, SNCB, MCPH1, ZNF566, PIK3C2A, TAGLN, TUBA1C, PSMD5, KCTD17, BCL7C, OR8A1, PPP1R37, GPD1, CUL3, C3orf80, BPHL, BBX, YWHAG, TRIP12, ZC3H10, TUBE1, PTK2B, TFAM, WWC1, CHCHD4, ETFB, SEPHS1, DENND2A, ACOT7, EIF1B, PPIL6, MRFAP1L2, SPTAN1, PTPRC, USP22, GPRC5B, NHLH2, SYT1, BCAS3, ENO3, BAG5, ECH1, MMP16, PLEKHJ1, RGS19, HDLBP, DPP6, PLEKHM3, STIMATE-MUSTN1, TAS2R1, DDX23, DIDO1, FAH, CORO1C, MICAL2, DHX38, VDAC1, AP2S1, ZBED6, NYAP1, GSG1L, PRR3, RANGRF, DBI, COX16, CCSER1, ACTN2, GOLM1, TIGD5, KRTAP5-11, FBXW11, RND2, TTC9B, TKT, PLEKHG5, THAP2, UBALD2, HPSE, PCYT2, PCLO, NAA20, USP46, TNIK, LCP1, PRKACA, CAB39, FAM184A, PSPC1, CCDC28B, GCFC2, ABHD16A, DYNLL2, RYK, LPP, SPRED1, IQCE, SNTA1, NDUFV1, EXT2, PAQR9, ATXN2, CD81, XPR1, AGFG2, GBP2, PCDH7, NEO1, CALM3, SEPTIN2, RIPOR2, CYSLTR2, ALDH3A2, DCAKD, ZNRD2, PLCB2, DNM1, PABPN1, SKP1, BBS2, COX8A, SNX6, UBA1, H3-3A, NAPEPLD, PTOV1, LTA4H, FXYD7, SNAP29, TULP4, NEBL, RAPH1, SNAPC5, FTH1, VEGFC, CNOT7, GALNT17, SECISBP2L, CYRIB, GDI1, UBL7, KBTBD2, MDC1, NACAD, FHL3, LAMA3, CD48, RIMBP3, INAFM2, LRPPRC, FSTL3, ASB2, NOPCHAP1, SEPTIN8, DPP3, FN3KRP, RFK, KMT2A, ING1, LY6H, FOCAD, PEAK1, ATOSA, SLC2A1, PGAM1, DCUN1D1, KCTD2, PSMB3, ZC3H14, RYBP, PLS3, NBL1, UQCRH, STXBP4, EML2, TMX2, LAMTOR3, REPS2, CX3CR1, MXD1, OSGEP, HBA1, TPT1, LY6E, ABHD14A-ACY1, GBA2, KAT5, DCAF8, IFI27L2, MAP7D2, CFAP410, GTF3A, FAM217B, VPS35L, ANK2, FRMD5, HIGD2A, UTP3, PSMC1, MRO, HMGB3, RPL23, ATP6V0A1, OPN3, ITGB8, FZD3, TMBIM4, NUDCD2, RAB23, FAM20C, NAP1L2, ANKLE2, GSPT1, MDP1, GCNT4, AASDH, TNFSF12, TMEM258, PHLDB1, SPMIP6, STK35, HYLS1, HSP90AB1, SNX3, MARCKSL1, ZNF174, LONRF2, NRXN2, TMSB10, TEX13C, DEXI, NTM, DCUN1D5, ZFP90, NXN, TBPL1, CIRBP, DYRK4, MMAB, NBEA, ERC1, ZNF624, NFIA, RASGEF1A, SLC36A4, PXMP4, ING4, TMEM68, TAF10, ECE1, ARL6IP5, ACADM, ABCC5, STRN4, PSMD13, PHF20, ERGIC1, CDKN1B, SLC6A7, GFAP, RAB9A, FADS1, SYN2, PCDHGA4, TRMO, HNRNPH2, GPCPD1, SLITRK4, C3AR1, HTR1A, RIF1, FAM43A, FBXO46, ATF6B, ADAMTS8, MDGA2, TMEM271, REEP6, SPAG9, SNCG, DDX24, GABRA4, AMPH, ZNF208, PNKP, RNF141, KDM2A, S100A16, OMG, OTUD4, RPS4X, HIF1AN, RTF2, LYRM2, HSPD1, ERI2, MINDY1, NDUFB7, THAP5, POLR1D, NR2F2, CPLANE1, TFDP2, ZNF724, UBL4B, API5, DDAH1, PSMC4, VCF2, PRDX1, WDR91, KCNH7, MAP2K7, BLTP1, STRBP, MRPL13, HSBP1, PPP6R2, PMS2, POTEM, ENTREP1, FDPS, ATP5PF, ZNF143, CPLX2, SNRPD1, ATP6V1B2, NEK6, VAC14, CBX7, SEH1L, RPS12, PLCL1, BCL2L1, TIMM17B, HINFP, SEMA6A, SPIN3, TIMM13, RAD50, PJA1, CHD4, EPHB1, HRAS, MORN5, BTRC, CCT5, ABR, NDUFA10, CCT6B, GREB1, DAAM2, COL9A1, INKA2, KMT2E, SENP2, ENO1, DYNLL1, PDXK, TIMP2, CSF3R, FOLR1, PKIG, CPSF2, PLA2G12A, NME1, H3-3B, GORASP1, TWIST1, DNAJC4, JAZF1, GRHPR, CCDC12, CCN3, RPL18, TXNDC17, PDE1A, DMTN, SMAD2, RPP40, FRMD4B, LMTK2, CDC42BPA, SENP5, YWHAE, MATK, CAP1, ATG101, USP16, OGDHL, CKAP5, EWSR1, CENPS-CORT, CTSZ, DENND5A, PNMA8B, FOXO3, PPP3CB, YTHDF2, NME1-NME2, STAT3, ZNF701, SLC16A3, YIPF6, AARS1, NTRK2, PBX3, RPS24, CUTA, MUTYH, PRKDC, HIF1A, ST8SIA1, SMURF2, TP53I3, PLP1, GPR135, CPNE1, ANKFY1, KARS1, AKAP5, EXOC8, SNRNP200, USP30, NSL1, PRKAG2, SOX5, SMARCA5, RPS16, ATP6V1C1, TRAM2, PDCD11, KYAT1, MPPED1, MTHFS, MTERF1, WDFY2, CTTNBP2NL, RPAP3, FAM168B, SLX9, RGS7BP, PHPT1, TLE4, ATP5F1D, CDK13, LSP1, TNFRSF10C, CADM1, PDK2, CHD5, SCFD1, COX5A, MAPK9, RILP, FAM193B, GRWD1, NCAM1, KLHDC7A, TBCCD1, TMIGD3, MAPK3, KCNIP3, CDH10, ZNF224, OSBPL9, GMPS, SLC37A3, KIF16B, MYO5A, UBR7, BOLA1, SPIRE2, CREB1, TRAF3IP2, ILRUN, RIMS1, EXTL3, PHGDH, IGFBP7, SBNO1, THUMPD1, LAMC3, TOM1, PPIB, EIF3E, RAB6B, ST8SIA3, RBMXL3, NCOA1, FOXK2, CAND1, PEA15, SRP68, USP8, RPL23A, SERF2, NKAIN2, FTO, JAKMIP2, RPL14, GTF2IRD1, ANPEP, RNF19A, GPC4, RAB11A, ALG11, NAP1L1, FIG4, ASAH2B, BCCIP, PLAAT4, LDHA, SMIM13, ZC3H11A, NT5DC1, HNRNPH1, MT1X, COX6B1, IGF1R, VAMP1, AXIN2, GMFG, RARB, IFITM10, RPS21, MLLT3, SATB2, PRMT8, KIAA1549L, CEP78, PHLDA1, SUGT1, PANK3, GLT1D1, MGRN1, MPI, MARCHF5, NRARP, MICOS10, WTAP, SRC, GALNT14, SFXN3, PRKCZ, ZC3H4, WASF1, NLE1, H2AZ1, P2RY1, SLC9D1, INTS8, CD63, PSMD4, TMEM248, ZFYVE16, NDUFA11, URM1, ATL3, RPS19BP1, SRSF1, OVCA2, CDK5RAP2, SLC35B4, AHNAK, ATP6V1A, BIRC6, PGPEP1, SPOUT1, LYPLAL1, UNC119B, TGFB2, UBE2L6, NCOA6, UBE2D2, FAR1, NLRP1, RPS3, ACTR8, EEF1A1, SELENOP, MSRA, MRPL41, MKRN1, MBIP, ZNF385A, EPOP, GRIA2, TNPO1, STK24, POLR2H, KLHL35, TMEM184C, KDM5B, PDXDC1, GNRH1, KLC1, CRNKL1, CDK5R2, ATRNL1, SDC2, PPIG, SORT1, HDGFL2, EEFSEC, ZMAT4, RPL22, NCBP2, ZNF423, VRK1, PCDHB10, PRICKLE2, PNMA8C, PREX1, RAD21, SETDB2, LDHB, PPARGC1A, UBC, S100B, PCDHGC3, RPLP2, TAP2, NTPCR, ROBO1, RRAD, SAT2, RPL39, PYGB, TMEFF2, ZBTB48, CYP46A1, PEDS1-UBE2V1, WBP2, RPL38, DIPK1A, KIF5B, SS18L2, CAMK2G, HES6, TMEM63A, CENATAC, DNAJB7, ANXA6, NDUFB9, GPANK1, RNASEK, CCDC82, SMIM45, EXOC4, SOX1, MED16, P4HB, SLC20A1, CLEC4G, PRKAR1A, EIF2S3, TMEM208, DIS3, HIP1, MRPL19, IPO7, LHPP, SNX17, PINK1, USP11, TOX2, RPS11, RHOBTB3, AGBL5, EBAG9, COMMD6, ILF3, ACLY, B4GALNT4, SSB, BFAR, FAM8A1, NOLC1, CHLSN, AP5M1, RHOC, NDUFC1, NCAN, ACOT13, RPS29, IFNAR2-IL10RB, ANKRD24, ZNF407, PEX6, DEFA3, VPS33B, DNAJC15, LMO3, DNAJB4, ZC3HC1, APBA1, RAB3C, ARNT2, MBD6, MRS2, ARFRP1, CDC42, ATCAY, BZW1, MNS1, CPOX, SF1, CWC27, DCDC2, RIDA, TXN, TRIM45, UBR4, PSMD1, MTSS1, TLE5, PDZD11, YIPF4, ALG13, CCS, EGLN3, MTMR4, PPA1, KIAA0408, SOD1, TMEM69, VDAC3, DPYSL2, TUBB2A, MC1R, APC, VDAC2, PRKCE, NBPF10, AP2M1, TRAP1, BHLHA9, UBE2D3, ADD3, RPS2, SH3GLB2, CLCN2, TTLL12, COX6C, RALYL, DHRS7B, TPI1, CLASP2, AAAS, TMED2, SLC44A1, LTO1, OLIG2, PRDX5, DNAJB11, CAMKMT, CDH11, TAF15, PAK5, ADCY2, PPP6R1, GNG7, TPM4, RTL5, MGST3, NUDT14, RABEP2, ANKRD49, TMEM134, RNF187, NT5E, EBP, RNF115, RIC3, BKGD, SMIM20, PLXNB1, SMIM19, ADCY5, PTN, ACO2, ACAA1, TOMM22, TTBK2, PTPN14, CCDC92, TOMM20, KLHL5, ALCAM, RO60, RPL17-C18orf32, RALGPS2, CRMP1, GAS7, HDDC2, GPALPP1, RAD23A, SCOC, TTC33, GUCY1A1, CLASRP, PTGDS, ZCCHC24, SPECC1, TSGA10, GNAQ, COBL, GATB, CCDC71L, COQ6, GID4, JMJD1C, MT1M, ARHGEF10L, RTN3, BNIP2, ATP5PD, PRKACB, POMZP3, PPP3CA, HSDL2, TTC1, CTXN2, GNPNAT1, ZHX1, MAP2K1, SH3BP4, SSBP3, PHB1, ARPP19, AGO3, AGAP3, CAP2, SLC30A5, PTMA, RFC2, PCSK6, ANP32D, SUPT7L, NRAS, SLC7A6OS, BRD7, VPS25, IRF2BP1, TMEM9, GAS1, THAP7, MPLKIP, ASCC1, DORIP1, PIK3R1, NOP16, ARNT, LRRC14, VSTM2A, ANKH, NFE2L3, GAREM1, FLOT1, CAMK2A, UACA, USP14, SMARCD3, ACBD7, SPICE1, ZMYND8, IMPDH2, MAN1C1, UBXN7, BICD2, EGLN1, MRPL9, CALHM2, RPL3, SYNE2, UBL3, COPS6, TRMT1L, PPP1R18, PIBF1, NMT1, NUCKS1, TMTC2, KCNIP4, SUCLG1, FBXO22, GPR161, UQCRB, PHLDA2, UXT, KHDRBS1, CYB5A, ENAH, PNISR, GMFB, ATP6AP1, COQ10A, TSNAXIP1, LASP1NB, SH3BP5L, SLC25A44, RTN2, UNC80, LIG3, GGT5, MACF1, PDHB, HACL2, CIT, NUP214, NBN, BMAL1, SLC35A5, LMO2, YARS2, GFPT2, DDX54, SLC18B1, ZNG1B, MAPK8IP1, SRD5A1, FXYD6, TXLNA, PREP, PAFAH1B1, RNF220, POGK, TRANK1, NMT2, ATP6V0D1, ANAPC5, LGALS1, SSBP2, C6orf62, SIKE1, TMED10, MEIS2, DLG4, ZNF385D, KCNQ3, EPS15L1, PSMD14, PSMB7, SHC2, RPS15, PABPC1L2B, IFT38, SPOP, KITLG, RFTN2, CCNB1IP1, LRRC27, CANX
